Paper: PMC9830203
Source: Rummagene, which extracts columns of genes from supplementary tables. Genes are given as human symbols even where the study used another organism, and not in the table's order.

Column: main.nxml--Formulation; main.nxml--Formulations
Caption: percentage of drugs released at the end of each dissolution stage is represented in **Table 2**  Percentage of ketoprofen release throughout the three-stage dissolution testing, performed with three different media using a USP type-I basket apparatus (Mean, n = 3)0.1 N HCl (pH 1.2) at 2 hF1F2F3F4F5F6F7F8F9F10F11F12F13F14F15F16F17F18
Genes (11): ATP5PF, F10, F11, F12, F2, F3, F5, F7, F8, F9, MAMLD1
